Source: Rummagene, which extracts columns of genes from supplementary tables. Genes are given as human symbols even where the study used another organism, and not in the table's order.

Genes (9): FZD7 IL4R CXCR4 LRP6 FZD8 IL2RG RYK FZD1 CXCR5
Column: pez354.nxml--Gene_name
Caption: with the pathways JAK-STAT, Wnt signaling, and MAPK signaling identified with KEGG analysis (Table **5**)  Genes encoding surface proteins predicted to be associated with pathways identified with KEGG enrichment analysis in embryonic days 16 and 19 bursal cells from Hy-Line W-36 embryosCXCR4CXCR5CD132IL-4RAGp130FZD1FXD3FZD 6FZD7FZD8LR5LRP6RYK

Paper: PMC6771548
